Paper: PMC12350698
Gene lists read by software from the paper's tables and supplementary files (Rummagene). Names were converted to human gene symbols, whatever the organism studied; row order is not kept.

Column: 41392_2025_2339_MOESM1_ESM.docx-1-Gene_Name
Genes (98): A2M ACKR1 ACTA2 ACTG2 ADGRL4 ADIRF AGR2 APOD AQP1 ASRGL1 BCL2A1 CALCRL CALD1 CAPS CAVIN2 CCL14 CCL2 CCL3 CCL4 CCL4L2 CCL5 CD24 CLDN3 CLDN4 CNN1 COL1A1 COL1A2 COL3A1 COL6A1 COXFA4L2 CST7 CXCL14 CXCL8 CXCR4 DCN DEFB1 ECM1 EGFL7 ELF3 EMCN FBLN1 FCER1G FLT1 GJA4 GNG11 GNLY GPR183 GPX3 GZMA GZMB HCST HIGD1B IFI27 IGF1 KRT18 KRT8 LGALS1 LIFR LUM MMP11 MT1A MUSTN1 MYH11 MYL9 MYLK NHERF2 NKG7 NOTCH3 OGN PAEP PCOLCE PIGR PLVAP PTGDS PTPRC RAMP1 RAMP2 RERGL RGS1 RGS5 SAMSN1 SCGB1D2 SCGB2A1 SELE SERPINF1 SFRP1 SFRP4 SLPI SPINT2 SPRY1 SRGN TAGLN TM4SF1 TPM1 TPM2 TYROBP VWF WFDC2

Column: 41392_2025_2339_MOESM1_ESM.docx-2-Gene_Name
Genes (110): ACTA2 AGR3 ARHGDIB BIRC5 C11orf96 CAPS CAPSL CCL4 CCL5 CCNB1 CD52 CD7 CENPF CETN2 CFAP144 CFAP276 CFAP90 CIMAP3 CIMIP1 CKS1B CLU COL1A1 COL3A1 COL6A1 COL6A2 COMP CPM CST7 CTSW CXCL14 CXCL2 DCN DPP4 DUT DYNLT3 G0S2 GAST GNLY GPX3 GZMA GZMB H2AZ1 H4C3 HCST HMGB2 HMGN2 HOATZ IDO1 IGF1 IGFBP5 IL32 IL6ST LGALS1 LUM MAOA MGP MKI67 MMP11 MMP26 MMP7 MORN2 MS4A8 MT1F MT1G NKG7 NUPR1 NUSAP1 OMG PAEP PCLAF PIERCE1 PLAAT3 PTGDS PTPRC PTTG1 RAMP1 RCN1 RIMKLB RSPH1 RUNX3 S100A4 SAT1 SCGB1D2 SCGB2A1 SERPINA5 SFRP4 SLC1A1 SLC26A2 SLC44A1 SNTN SPARC SPARCL1 SPMIP6 SPP1 SRGN STMN1 TAGLN TK1 TOP2A TPM2 TPPP3 TRH TSC22D3 TUBA1B TUBB TYROBP UBE2C VCAN WFDC2 XCL2

Column: 41392_2025_2339_MOESM1_ESM.docx-3-Gene_Name
Genes (79): A2M ADIRF APOD ASPM ASPN BGN BTG2 CAV1 CCDC80 CCL2 CD44 CENPF CFD CST3 DCN DEK DKK1 DNAJB1 DUSP1 EGR1 ETS2 FAM107B FOS FRZB GADD45G GLIPR1 GSN H2AZ1 H4C3 HES1 HMGA1 HMGB1 HMGB2 HMGN2 HOXA10 HSPA1B ID1 IER2 IER5L IGFBP5 IGFBP6 IGFBP7 IL1R1 IL32 JUN JUNB KLF2 KLK1 MGP MKI67 MT2A NAMPT NFKB1 NUSAP1 OSR2 PCLAF PLAC9 PLIN2 PRDM1 PTCH1 PTTG1 RBP1 SMC4 SOD2 SPARCL1 SQSTM1 STMN1 TIMP1 TNFRSF12A TOP2A TPX2 TUBA1B TUBB TXNIP TYMS UBE2C WTAP ZFAND5 ZFP36

Column: 41392_2025_2339_MOESM1_ESM.docx-4-Gene_Name
Genes (119): ABI3BP ACE ACKR1 ACTA2 ACTN1 ADAMTS1 ADIRF AKAP12 ANGPT2 ASPM BTNL9 C1QTNF3 CCL14 CCL2 CCL21 CD34 CENPF CLDN5 CLU CNKSR3 COL15A1 COL1A1 COL1A2 COL3A1 COL6A3 CXCL1 CXCL12 CXCL2 DCN DDIT4 DEPP1 DUT EDNRB FABP4 FABP5 FBLN2 FBLN5 FLT1 FN1 GJA5 GPM6A GSN GYPC H2AZ1 H4C3 HLA-DRA HMGB2 HMGN2 HSPA6 ICAM1 ID2 IGF1 IGFBP3 IGFBP5 IL1R1 INSR JAG1 KCTD12 KDR LAMA4 LGALS1 LTBP1 LUM MAF MKI67 MMP11 MMRN1 MRC1 MYH11 MYL9 NHERF2 NNMT NR2F1 NRP2 NUSAP1 PCLAF PCNA PDPN PLPP1 PLVAP PODXL POSTN PPFIBP1 PRCP PROX1 PTGDS PTTG1 RAMP1 RBP7 RGCC RGS5 SELE SELP SEMA3D SEMA3G SERPINE2 SFRP4 SMC4 SOD2 SPP1 SRGN SRP14 STMN1 SULF1 TAGLN TFF3 TFPI TIMP3 TK1 TM4SF1 TOP2A TPM1 TPM2 TPX2 TUBA1B TUBB TYMS UACA VCAM1

Column: 41392_2025_2339_MOESM1_ESM.docx-5-Gene_Name
Genes (114): APOE AQP9 AREG BASP1 BCL11B BCL2A1 C12orf75 C1QA C1QB C1QC C5AR1 CALB2 CCL20 CCL3 CCL3L1 CD2 CD3D CD3E CD3G CD52 CD7 CD74 CD8A CD8B CD9 CLEC2D CLEC4E CLU CMC1 CMTM2 CPA3 CSF3R CST3 CTSG CTSL CTSW CXCL2 CXCL3 CXCR4 DSTN EGLN3 EREG ETV3 FCGR3B FPR1 G0S2 GATA2 GNLY GPR183 GZMA GZMB GZMK HDC HLA-DPA1 HLA-DRA HLA-DRB1 HOPX HPGD HPGDS ICOS IFITM2 IL1B IL2RB IL32 IL33R IL3RA IL7R IRF4 JCHAIN KIT KLRB1 KLRC1 KLRC2 KLRD1 KRT81 KRT86 LDLRAD4 LEPROTL1 LMNA LTB LTC4S LYZ MNDA MS4A2 MXD1 NAMPT NCOR2 NKG7 NR4A3 OPN3 PLD4 PPP1R14B PRF1 PTGDS RHEX RNASE1 RRBP1 S100A8 S100A9 SEC61B SELENOP SLC11A1 SLC18A2 SLC25A37 SOX4 SPOCK2 TCF4 TPSAB1 TPSB2 TREM1 TUBA1A VWA5A XCL1 XCL2

Column: 41392_2025_2339_MOESM1_ESM.docx-6-Gene_Name
Genes (75): ACTG2 ADGRF5 ADIRF ATP1B1 BCAM C12orf75 CCL2 CD24 CDC42EP3 CNN1 COL1A1 COL1A2 COL3A1 COL4A1 COL6A3 COXFA4 CRIP1 CSRP1 CTSC DCN DES DSTN ECM1 EDNRB ENPP2 GADD45B GGT5 GUCY1A2 HIGD1B IFITM1 IGF1 IGFBP2 ITM2B KCNMA1 KLF2 LPP LUM MDK MFAP5 MME MMP11 MMP2 MT1E MT1M MT1X MUSTN1 MYH11 MYLK NRP1 NTRK2 PAGE4 PGRMC1 PLN PTGDS PTN RAMP1 RERGL RGS5 RORB S100A4 SFRP1 SFRP4 SLMAP SMOC2 SNCG SORBS2 SPARC STEAP4 TAGLN TCEAL4 TCIM THY1 TPM1 TPM2 VCAN
